Paper: PMC10798886
Gene lists read by software from the paper's tables and supplementary files (Rummagene). Names were converted to human gene symbols, whatever the organism studied; row order is not kept.

Column: 41388_2023_2903_MOESM1_ESM.pdf-5-Gene
Genes (40): AACS, ACTG1, ATF5, DHCR24, DHCR7, EBP, F13A1, FADS1, FADS2, FDFT1, HMGCR, HMGCS1, INSIG1, ITGB2, KCNE3, LDLR, LRG1, MMAB, MSMO1, MVD, MVK, NCF4, NFE2, NLRC4, PLAC8, PNPLA3, PPDPF, RHOU, S100A6, S100A8, S100A9, SC5D, SCD, SLC25A1, SQLE, SREBF2, STARD4, TGFBI, TMEM97, TUBA1A

Column: 41388_2023_2903_MOESM1_ESM.pdf-6-RNASET2
Genes (40): ANP32B, APLP2, ARRDC3, BPI, C1orf162, CCR2, CSF3R, ERG28, FCGR2B, FCGR2C, FOSL2, GBE1, GPI, H4C3, IDI1, IFITM2, IRF2BPL, LDHA, MLXIPL, MTHFR, MXD1, NDRG1, NSDHL, NUDT16L1, NXPE3, OSCAR, PGAM1, PGD, PGK1, PLB1, PRKAR2B, QPRT, ROGDI, SEC11A, SERPINF1, SIGLEC14, SULT1A1, TKT, TNFSF13B, TOMM7

Column: 41388_2023_2903_MOESM1_ESM.pdf-9-BTD
Genes (39): ANKRD28, ARL8B, BIVM, CALU, CAMK1D, CAMSAP2, CAPG, CREB3, CYFIP1, ENPP2, FNIP1, GOLGA4, HIVEP1, LTB, MBNL1, MEMO1, MGLL, MT-ATP6, MT-ATP8, MT-CO1, MT-CO2, MT-CYB, MTSS1, NFATC1, NFE2L2, PAN3, PDGFA, PDGFC, PITPNC1, PLIN2, PPP1R27, RASAL2, RELB, SCFD2, SLC39A7, STX3, TFRC, TUT4, WASF1

Column: 41388_2023_2903_MOESM1_ESM.pdf-10-FLT3
Genes (12): ALG5, CELF2, ENAH, GLS, IGSF6, LCORL, LILRB1, MTMR10, RALGDS, RHOBTB1, UBASH3B, WDR43
